Paper: PMC13705134
Source: Rummagene, which extracts columns of genes from supplementary tables. Genes are given as human symbols even where the study used another organism, and not in the table's order.

Column: v1.xml-Table_1-Gene
Genes (8): NLRP3 GAPDH CASP1 TNF SOD2 PYCARD IL6 IL18
